Paper: PMC7843937
Gene lists read by software from the paper's tables and supplementary files (Rummagene). Names were converted to human gene symbols, whatever the organism studied; row order is not kept.

Column: Table_2.DOCX-0-Target_name
Caption: using Pharma Mapper, which indicated that Cor had superb druggability with these potential targets (**Supplementary Table 2**)  Click here for additional data file
Genes (177): ABCD2, ABL1, ABO, ADK, AHCY, AK1, AKT1, AKT2, ALDOA, AMD1, AMY1A, APRT, ARF4, ARHGAP1, ARL5A, ATOX1, AURKA, AZGP1, BACE1, BCAT2, BIRC7, BMP7, BST1, BTK, C1S, CASP1, CASP3, CBR1, CCL5, CCNA2, CD209, CDC42, CDK2, CHEK1, CHIT1, CLEC4M, CLK1, CSNK2A1, CTSL, DAPK1, DCK, DCPS, DCXR, DDX39B, DHFR, DOT1L, DUT, EEA1, EGFR, EIF4E, EPHA2, EPHB4, ERI1, FDPS, FKBP3, FOLH1, GALE, GALK1, GMPR, GMPR2, GNPDA1, GP1BA, GSK3B, GSR, GSTA1, GSTA3, GSTM1, GSTM2, GSTO1, GSTP1, GSTT2, GSTZ1, HADH, HAGH, HCK, HEXB, HINT1, HK1, HNMT, HPRT1, HSD17B1, HSPA8, IGF1R, IL2, IMPA1, INSR, ISG20, ITPKA, IVD, JAK2, KAT2B, KIF11, KIT, KMT5A, LCK, LDHB, LYZ, MAN1B1, MAPK14, MAPKAPK2, MMP1, MMP12, MMP16, MMP3, MMP8, MMP9, MTAP, NCS1, NDST1, NME2, NMNAT1, NMNAT3, NNT, NOS2, NR3C1, NR3C2, NT5M, OAT, OTC, PAK6, PAPSS1, PCK1, PDE3B, PDE4B, PDE4D, PDE5A, PDPK1, PIM1, PIMREG, PITPNA, PLEKHA4, PMS2, PNMT, PPCDC, PPP1CC, PRKACA, PTK2, PYGL, RAB5A, RAB9A, RAC1, RAC2, RAF1, RAN, RAP2A, REG1A, RFK, RHOA, RNASE2, RNASE3, RNASE4, RND3, SDS, SERPINA1, SIRT5, SPR, SRC, SRM, STAT1, SULT1A1, SULT1E1, SULT2A1, SULT2B1, TAP1, TGFB2, TGM2, TGM3, THRB, TK1, TNK2, TPH1, TRDMT1, TYRP1, UAP1, WARS1, XIAP, ZAP70

Column: Table_1.DOCX-0-GENE
Caption: Our findings showed that there were 304 differential genes between A549 and A549DDP cells (**Supplementary Table 1**)  Click here for additional data file
Genes (148): AASS, ABCC2, ADGRB1, AGAP2, AHNAK2, AKAP12, AKR1C3, ALPK2, ANGPTL4, ANPEP, ANTXR1, APBB1, APLP1, ARMCX3, ATP8B2, AXL, BICC1, BMERB1, C12orf75, CACNA1G, CACNA1H, CADM1, CD38, CDH4, CMTM3, CNTNAP3, CNTNAP3B, COL27A1, COL4A1, COL4A2, CPS1, CRMP1, CYBA, CYFIP2, CYP24A1, CYS1, DCBLD2, DGLUCY, DHCR24, DLC1, DOCK4, DPYSL3, DSC3, DUSP1, EFNB3, EMB, EMP3, EVA1C, EVC, F2R, FAM171A1, FBN1, FBN2, FGF2, FHL1, FOXA2, FRAS1, GALNT14, GCNT3, GFRA1, GJA1, GLIS3, GRK3, GXYLT2, HAVCR1, HNF1B, HOXB9, IFI27L2, IFITM2, IGFBP4, IGFBP7, IL32, INSYN2B, INTS6L, ITGB3, JPH3, KCNMA1, KDM5D, KIF5C, KIRREL3, KLF2, LHFPL6, LIMD2, LIX1L, LOXL2, LRRC4B, MACROH2A2, MMP2, MRC2, MSRB3, MTCL3, NECTIN3, NFASC, NIBAN1, NID1, NRG1, NSG1, PALM, PAPPA, PCDH9, PCLO, PDE10A, PDGFC, PNMA2, PRAME, PROS1, PTPRN2, QPCT, RARB, RASSF2, RBM47, RBMS3, REEP2, RFLNB, RFTN1, RIMS2, RIMS4, RPS4Y1, SCD, SCN8A, SDK1, SGCB, SH3BGRL, SLIT3, SMO, SPOCK1, SYNE1, TCF7, TGFB1I1, TJP2, TLE4, TMEM178B, TMEM59L, TMEM98, TPM2, TRNP1, TSPAN18, TTC28, TUBA1A, UBE2M, UNC13A, USP9Y, VIM, WDR72, WIPF1, ZEB1, ZNF618, ZNF704

Column: Table_1.DOCX-0-GENE_1
Caption: Our findings showed that there were 304 differential genes between A549 and A549DDP cells (**Supplementary Table 1**)  Click here for additional data file
Genes (143): ABCA1, ABCG2, ADORA1, AGR2, AKR1B10, AKR1C1, AKR1C2, ALDH3B2, ALOX5, ALPP, ANK3, ANO1, ANXA8, ANXA8L1, APOD, ARHGDIB, ARHGEF5, B3GNT3, BHLHE41, BICDL2, BPIFB1, BSPRY, BST2, C1orf116, C6orf132, CALB2, CAPG, CARD11, CBLC, CDC50B, CDH1, CDH3, CFB, CLDN3, CLDN4, CLDN7, CP, CPAMD8, CRABP2, CST6, CYP4F11, CYRIA, DENND1C, DEPP1, DIO2, EGLN3, EHF, ELF3, EPCAM, EPPK1, ESRP1, ESRP2, F3, FAAH, FBP1, FUT3, FUT9, FXYD3, GALNT3, GALNT6, GLB1L2, GLUL, GPX2, GRAMD2A, GRHL2, GSTM3, INA, INAVA, INHBA, INHBB, IRF6, JPH2, KLK5, KLK6, KRT19, LAD1, LAMA4, LRG1, LYPD3, MACC1, MAGEA6, MAL2, MAPK13, MDFI, MEST, MPZL2, MUC16, MUC20, MUC4, NEURL1, NNT, OLFML3, OVOL1, PCDH7, PLEKHA6, PLTP, PRDX2, PROM2, PRR15, PRSS21, RAB17, RAB25, RAC2, S100A14, S100A9, S100P, SACK1A, SACK1B, SCNN1A, SEMA5A, SERPINB5, SH3TC2, SHISA9, SHROOM3, SLC1A3, SLC1A6, SLC52A3, SLPI, SOX15, SPINT1, SPINT2, ST14, STEAP4, SYK, SYTL2, TACSTD2, TENT5C, TIMP3, TINAGL1, TMC4, TMEM139, TMPRSS4, TNS4, TRIM2, TSPAN13, TXNIP, UGT1A6, VAMP8, VAV3, VGLL1, VGLL3, WNT6, ZNF22
